Paper: PMC10733997
Gene lists read by software from the paper's tables and supplementary files (Rummagene). Names were converted to human gene symbols, whatever the organism studied; row order is not kept.

Column: ao3c06914.nxml--target_gene
Caption: relative expression quantification, the 2–ΔΔct method was employed. The primer sequences are provided in **Table 1**  Target Gene Primer SequenceIL-4IL-5IL-13JAK1STAT6GAPDH
Genes (6): JAK1, IL4, STAT6, IL13, GAPDH, IL5
